Paper: PMC10620462
Gene lists read by software from the paper's tables and supplementary files (Rummagene). Names were converted to human gene symbols, whatever the organism studied; row order is not kept.

Column: supplementary_table_2.xlsx-List1-Unnamed_1
Caption: Supplementary Table S2. Isoforms and transcripts of genes involved in RET rearrangements
Genes (20): RUFY2, SPECC1L, RASAL2, AKAP13, ACBD5, TRIM27, FBXO41, AFAP1L2, CCDC6, PRKAR1A, IKBKG, TPR, SQSTM1, BBIP1, GOLGA5, KIAA1217, ERC1, ZMYM2, SSBP2, NCOA4
